Paper: PMC3779809
Source: Rummagene, which extracts columns of genes from supplementary tables. Genes are given as human symbols even where the study used another organism, and not in the table's order.

Column: fgene-04-00182.nxml--Enzyme
Caption: Table **1**  Metabolite-sensitive chromatin modifiers involved in DSB repairTip60GCN5CBP/P300HAT1SIRT1SIRT2SIRT6PARPSETD8SUV420DOT1LSUV39H1/2MLLSETMAREZH2MMSETSPR-5JHDM1AJMJD2AJMJD2BJMJD2D
Genes (15): KMT2A, SETMAR, KDM4A, SIRT6, KDM2A, SIRT2, KMT5A, KDM4D, KDM4B, KAT2A, SIRT1, EZH2, NSD2, DOT1L, HAT1
